Gene lists read by software from the paper's tables and supplementary files (Rummagene). Names were converted to human gene symbols, whatever the organism studied; row order is not kept.

Genes (5): DUSP7, CLCN5, FERMT3, CSRP1, GAPDH
Column: 40001_2025_Article_3338.nxml-Table_1-Gene

Paper: PMC12606956
